Gene lists read by software from the paper's tables and supplementary files (Rummagene). Names were converted to human gene symbols, whatever the organism studied; row order is not kept.

Genes (311): PLCG2, ZFHX3, DNMT3A, STAT4, PGR, RUNX1, PPP6C, PRKCB, PLCG1, SPTA1, AIP, MDH2, STAT3, CSMD3, BCL3, DROSHA, GDNF, IGF1R, CACNA1D, AR, DIS3, RASA1, PIK3C2G, AXIN1, ROS1, MCL1, PAX7, CDC73, POLE, APC, CHD4, SMARCA4, NSUN2, SMARCA2, ASXL1, BRCA2, PIK3R1, RNF43, SHOC2, FLT1, ANKRD26, DNM2, USP9X, TLX3, MSH2, HDAC1, ERCC3, USP8, PTCH1, JAK1, FUS, ERG, PHF6, U2AF2, MAP3K14, H3C13, FUBP1, SOX17, NUTM2A, TEK, FANCB, TFEB, GATA3, SF3B1, EPAS1, MEF2B, FGFR4, HNF1A, CEP57, IRF2, TRAF2, FANCI, DKC1, FANCD2, PRKACA, NOTCH2, FH, FLCN, LEF1, NF2, SDHA, CTLA4, SETD2, PTEN, DDR2, RECQL4, RB1, STAT6, CTNNA1, MYOD1, WRAP53, E2F3, ARFRP1, BTG1, RPTOR, H2AC16, SETDB1, LRP1B, ERBB2, DDX3X, TYK2, FANCE, RANBP2, EIF4E, NSD3, TCF3, HMGA2, COL6A3, STAG2, HDAC7, MYB, MET, SRP54, NTRK3, NFIB, BCORL1, NCOR2, PDGFRB, MAPKAP1, CTCF, ZRSR2, PDGFB, NCOA2, CUX1, DNAJC21, UBR5, MAP2, BRD4, GSK3B, PAK5, SMAD3, PTPN2, POLH, RAD21, ERBB4, MYC, CDK6, CASP8, PTPRS, RHEB, NKX2-1, TRIP13, MLLT3, BLM, IDH2, KDR, SBDS, FANCM, ARHGEF12, H2BC12, FAT1, EPCAM, BCL7A, ELP1, PRCC, JAZF1, SMAD2, CREB1, KMT2D, CAMTA1, GATA6, MSI2, TSC1, GEN1, ABRAXAS1, KIF1B, IKBKB, SMARCD1, H1-3, HMGA1, BIRC3, EED, EXT2, PRKDC, ATF1, TP53, ITK, BTK, MGA, KDM5C, ARID1B, AFF4, BRAF, SHQ1, RASA2, CARD11, PTPRT, ATR, BBC3, ALK, CCND3, CCND1, SRSF2, FGFR2, AXIN2, PRKCD, DIS3L2, ATP12A, PMS2, BRCA1, ARHGAP26, EPHB1, DOT1L, XRCC3, MTOR, NOTCH1, SAMD9, INPP4B, EP300, ERBB3, FAM111B, H1-4, FLT4, SOX9, QKI, FBXO11, POLD1, GRM3, EGFR, MAP2K4, HDAC4, TFE3, RAD51B, CBL, CIITA, PTPN11, MAP3K13, IRF4, FEV, TERT, MITF, CREBBP, NCSTN, EXO1, MAF, EWSR1, POLQ, TBX3, PIK3C2B, ABL2, H3C8, BCOR, MSI1, NFE2L2, MSH6, ESR1, DDX41, BCL9, PIM1, MSR1, NUP98, GNA11, GATA2, KMT2B, PBRM1, PRKD1, PRSS8, DNMT3B, TCF12, NF1, BCR, KDM6A, ALOX12B, GPR161, PIK3CG, CSF1R, FAT3, UPF1, PTP4A1, NT5C2, MAP2K2, ETV6, COP1, NCOA3, DICER1, KMT2C, TP63, PARP1, TP53BP1, FANCC, MED12, VGLL2, SS18, NTRK2, DUSP22, INSR, PTPRD, MAPK3, ATM, MST1, XPA, ELL, YAP1, ABCB1, KMT2A, EGLN1, RPS6KA3, GRIN2A, KNSTRN, SLIT2, WAS, TSC2, ANKRD11, TET2, NUP214, LZTR1, MAP3K1, PTCH2, CBFA2T3, MALT1, SDHC
Column: pone.0356762.s005.xlsx-P6-Gene

Genes (262): BIRC3, PAX7, IRAK1, KDR, RASA1, ZFHX3, CIITA, NCSTN, GPS2, KEAP1, EIF4E, PIK3R1, IKZF1, BCOR, PARP1, PMS2, CLTCL1, TAF1, ARID2, QKI, ZRSR2, NTRK1, PRKAR1A, LMO1, JARID2, H1-2, EPHB1, CASP8, BCORL1, ARHGEF12, NFKB2, NSD2, ABCB1, SMC1A, KDM5A, STAT3, ELP1, TCF3, AXIN1, TET2, RTEL1, HMGA2, MAP2, MAP2K2, XRCC2, ABL2, FGF23, IGF2, PPP2R1A, EED, SOX17, TRAF3, IL7R, POLQ, IDH2, ARHGAP35, PTPRD, MDH2, ROS1, ERG, JAK2, PMAIP1, FANCA, NPM1, PRKN, PRKCB, LRP1B, CD22, SESN3, IKBKE, FLT1, TRAF2, GPR161, FLCN, GATA2, NOTCH1, RAD51B, PIK3CG, FANCD2, SMARCA4, TERT, NUTM2A, DIS3, DNM2, PIK3R2, CSMD3, DUSP22, CASR, SOS2, POLE, GALNT14, GABRA6, CHD4, NUF2, EGFR, RPS6KA4, PIK3C3, CREBBP, MAML3, EP300, STK11, KDM5C, DNMT1, SOX9, WRN, KDM6A, MET, SRP54, IKBKB, RNF43, SESN2, UBR5, SPEN, ERCC6, TP53, BRD4, EPHA2, JAK3, MLH3, COP1, NOTCH2, PAX5, RICTOR, NCOA3, PDE4D, KMT2C, PRDM14, KIF1B, IRF8, CCNQ, REST, DKC1, TERF2IP, NHP2, CAMTA1, ASPSCR1, ZNF217, TET1, FGF3, SMYD3, CACNA1D, FBXO11, DDX3X, RAD50, FANCM, SGK1, H1-3, CIC, SMARCA2, BRCA2, AXL, SUZ12, NCOR2, SPINK1, PDGFRB, NUP98, TFEB, HDAC7, CLTC, MLLT3, MAP3K1, ALK, H2AC16, MAPK1, FUS, CARD11, ATP4A, AIP, DTX1, ARHGAP26, FAS, CCNE1, DOT1L, ABRAXAS1, PHF6, CD74, FGFR3, YAP1, POU6F2, PAK2, NFATC2, SLIT2, RABL3, TSC2, BTK, FLT4, GCM2, EXT2, GATA3, ERCC2, HMGA1, TFE3, PREX2, PIK3R3, PRDM1, PIM1, SETD2, MSI2, CEP57, SYK, GDNF, PLCG1, NUP214, KMT2A, NCOR1, DEK, TYK2, FH, BTG2, CD44, ARAF, LZTR1, FAT3, NKX3-1, RANBP2, PAK5, FANCI, CENPA, CNTRL, PLCG2, ERCC1, DLST, NAB2, PRKCD, PTPRT, DICER1, BRCA1, DNMT3B, SH2B3, IPMK, PBRM1, EWSR1, CUX1, BCL3, COL6A3, NSD1, HDAC1, BCL6, LEF1, FANCE, TCF12, ERCC5, RAD51, IRF4, RPTOR, ATRIP, AR, POLD1, PATZ1, GNA11, FYN, RAD52, UPF1, MST1, PML, MSR1, HDAC4, PRKDC, NOTCH3, KITLG, CBFA2T3, ERBB4
Column: pone.0356762.s005.xlsx-P7-Gene

Genes (311): GATA2, BTK, PPM1D, LZTR1, STAT3, RICTOR, FLT1, SGK1, PDK1, TRAF3, COL6A3, DICER1, IL7R, FANCD2, HDAC4, NUF2, SF3B1, EED, AR, MALT1, DROSHA, STAG2, RB1, BCOR, PIM1, RELA, TGFBR1, ARID1B, SMC3, ERCC3, BCL3, MITF, ELF4, PIK3CD, SETBP1, ATP12A, MYB, RAD51B, SMAD3, MAP2, MED12, IKBKE, EP300, EWSR1, CARM1, AKT2, CACNA1D, CLTC, XIAP, SETD2, BCR, NUP98, EGFR, ESR1, SMYD3, KITLG, DNMT1, RTEL1, POLE, EPHA7, SSX1, PRKAR1A, BCL6, H2AC11, STAT6, PREX2, RAD50, CTNNB1, RFWD3, PBRM1, NUTM2A, SAMD9L, BRCA1, WRN, PAX5, JAK2, SOS2, RAD54L, TYK2, TRAF5, TSC2, EXO1, ERCC5, MAP3K1, IRAK1, XRCC2, MSI2, KMT2C, SESN3, RAD52, HDAC7, RRAS2, FLT4, IGF2, CTCF, DUSP22, KIF1B, MSH6, EZH1, VPS45, DDX41, ERCC4, MLLT3, NOTCH2, MGA, NSUN2, ATP4A, DDX3X, MDM4, VHL, MAML3, HDAC1, ERCC1, PIK3CA, TNFAIP3, CREB3L2, NCSTN, ETV1, NCOA2, DNMT3A, ASPSCR1, NTRK2, TCF12, FANCI, IPMK, H2AC16, TEC, PTPRS, GATA4, POLD1, EPAS1, FBXO11, CASP8, TCF3, ATIC, NFE2L2, EPHA5, FAS, SS18, CSMD3, PRKACA, CD74, MSH2, STK11, PATZ1, FANCA, BRD4, INSR, CTRC, TP63, PIK3C2G, INPP4B, ERBB4, PDGFRB, PTPRT, DTX1, ELP1, PTPRD, MYOD1, SPTA1, RAD51C, MLH1, LMO1, USP9X, GEN1, NOTCH3, USP6, NHP2, PRKN, DIS3L2, TP53, ANKRD11, FAM111B, IGF1R, BCL2L11, RINT1, PLCG1, RANBP2, DDB2, KDM6A, PDPK1, INPPL1, PARP1, MCL1, BBC3, DEK, NCOR1, KDR, PDGFRA, ZC3H7B, RPS6KA3, CDH1, PRKCB, MAX, RECQL4, SH2B3, RPS6KB2, AURKB, MAP3K14, RHEB, PRKDC, RAF1, ATM, MAGI2, NTRK3, LEF1, SMARCA4, HABP2, CHD2, HMGA1, CARD11, AGO2, FOXP1, MET, RUNX1T1, ERBB3, TAL1, PHF6, TBX3, ZRSR2, TLX3, TPM3, RBM15, IDH2, RXRA, TAF1, JAK3, INHA, CBFA2T3, EMSY, XPC, IRF4, H2BC11, CYSLTR2, ETV5, MEF2B, KMT2D, WAS, RECQL, TGFBR2, FGFR2, XBP1, UBR5, ALK, MTOR, APC, DDR2, MAP2K4, NT5C2, RIPK1, VTCN1, RPS6KA4, AXIN2, RHOA, SET, USP8, NOTCH1, PLCG2, RNF43, NCOR2, PMS1, EXT2, TFE3, FEV, ZFHX3, COP1, TSHR, RAD51, ARAF, HOXA11, SDHA, TRAF7, PIK3C3, ANKRD26, KDM5C, CITED2, SMARCE1, NUP214, PRKCD, NFIB, POLQ, DOT1L, CD276, ROS1, KRAS, CBL, RET, GNA11, SLIT2, LCK, ARHGAP35, PPP6C, VEGFA, POT1, DKC1, YES1, AFF4, NF2, KMT2A, NEGR1, ASXL1, NCOA1, H2BC12, ARHGAP26, CD79A, BRCA2, RPS20, PAK1, ETV4, PIK3C2B, IRF8
Column: pone.0356762.s005.xlsx-P8-Gene

Genes (279): SOX9, CENPA, ATRX, SLX4, SDHC, TCF12, SLC25A11, CSF3R, NSD3, SRP72, PTPRT, IRF4, MLH3, NOTCH3, KIT, FLT1, RXRA, JAK1, EGLN2, GATA3, XPA, FANCE, H2BC5, TEK, MTAP, PRKCD, ABL2, KMT2D, DNMT3A, LEF1, ERBB2, AXL, EIF4E, NUP93, PIK3C3, ESR1, CHEK2, CTRC, RB1, SPOP, PDGFRB, UPF1, RAD51B, IGF2, PDGFB, SRSF2, NF1, CEBPA, GNAS, FGF14, GEN1, REL, FBXO11, RABL3, JAGN1, TBX3, IDH2, FGFR2, FAT1, SETBP1, AR, STAT6, TSHR, STAG2, GRIN2A, NCOA1, SETD2, ERCC6, TSC2, DROSHA, HMGA1, PTP4A1, IGF1, BRCA1, POLQ, NFATC2, FANCM, MET, PDE4D, MAML3, LRP1B, IKZF3, MSR1, SETDB1, H3C13, CARD11, PIK3C2B, RASA1, IRAK1, INSR, NT5C2, PLCG2, TPM4, TCF3, CCND3, NFKB2, MDM4, SPTA1, EGFL7, TGFBR2, MAP3K14, PAK5, TP53, KDR, PBRM1, RAD50, BIRC3, SMYD3, CBFA2T3, NCOR2, TAF1, ABCB1, DLST, TP63, RPS20, MYC, PLCG1, NOTCH1, KIF1B, TCF7L2, FUBP1, ERBB4, FLT4, MED12, RASA2, KDM5C, ABRAXAS1, H1-4, EPHA7, EPHA2, PDPK1, DKC1, DIS3, PAX7, SESN3, CD70, H2AC16, ARHGEF12, GPC3, COP1, ELL, BUB1, KMT2C, SOS2, BCL3, POLD1, ZC3H7B, RASAL1, AGO2, SRC, PHOX2B, MSI1, KMT2B, MTOR, BCR, PPP6C, TRIP13, TRAF5, MAP3K1, CDKN2B, FGF23, SDHA, EP300, PTPRS, FAM111B, ELF3, COL1A1, FGF10, FH, PTCH1, NCSTN, HDAC4, ARHGAP35, DDR2, JAK3, PTPN11, PTPRD, LMO1, USP9X, BCL9, VTCN1, CASP8, KDM6A, SLIT2, CSF1R, FUS, CTCF, WAS, FANCD2, BCOR, INPP4B, RAD51D, KMT2A, NSUN2, SMC3, ATM, CCND1, PGR, PTCH2, PHF6, CNTRL, SMC1A, PTEN, MAP2K1, ZFHX3, HAVCR2, SPEN, RPTOR, MALT1, RPS6KA3, PIK3CD, PAX5, DNMT3B, LMO2, NSD1, BRCA2, MAPKAP1, DOT1L, INHA, FANCI, KAT6A, BCORL1, GATA6, DNM2, PRCC, HDAC7, ZRSR2, MEF2B, DUSP22, EPCAM, DDX41, INPP4A, AXIN1, RAD51C, FANCA, CEP57, ERCC2, RECQL4, PATZ1, ANKRD11, ACVRL1, NCOR1, EWSR1, PRKAR1A, KDM5A, COL6A3, H2BC12, EGFR, BUB1B, MST1, PMS2, ROS1, ARAF, TFE3, CREB1, CACNA1D, SS18, GRM3, BRD4, BCL2L11, DIS3L2, HGF, RAF1, ZNF217, ARID1B, IKBKE, G6PC3, ASXL1, CASR, DDX3X, TGFBR1, PIK3R1, DICER1, ASPSCR1, CHD2, LZTR1, MSH2, CTNNA1, ATRIP
Column: pone.0356762.s005.xlsx-P9-Gene

Genes (305): AIP, CBL, MCL1, SSX1, FAT3, ELF4, BARD1, FGFR3, DLST, HOXA11, CHD2, LEF1, TMPRSS2, CSMD3, SDHC, FLT3, EP300, NCOA3, ABCB1, AKT2, CREB3L2, SMO, HMGA1, FLI1, XBP1, ABL2, PDE4D, ATRX, RRAS, PIK3C3, CARM1, MAGI2, RECQL, RABL3, LATS1, NTRK1, FAT1, SBDS, CAMTA1, INSR, CD276, XPO1, ETV5, PLCG1, PAX5, ALOX12B, CD22, PRCC, IRS2, FUS, IFNGR1, CHEK1, PATZ1, FOXL2, TP53, MAX, H2BC12, KDM5A, ATP12A, GDNF, TSC2, INPP4A, GCM2, NUTM1, CCNE1, PDPK1, SLIT2, KMT2B, SAMD9, NTRK2, NUP214, PRKACA, RAF1, SMARCA2, NTRK3, CTNNA1, NSD1, POLQ, MAML3, NOTCH2, ASPSCR1, USP9X, TSC1, EPHA3, CCND3, BUB1, TENT5C, EFL1, WAS, NOTCH3, G6PC3, PTEN, MAP2K1, STAT6, CNOT3, NSUN2, KDM5C, TRAF7, H1-4, CREB3L1, PTCH1, EZH2, PRKCD, NHP2, TRAF5, TBX3, PAK5, KMT2D, CSF1R, IRF2, ACD, BCR, TFE3, PMS1, COL1A1, MUTYH, NCOA2, KMT5A, TP63, FOXA1, TPM3, ERBB4, FOXO1, CDKN1C, SETD2, XRCC2, RAD51B, STAG2, COP1, NFKB2, FAS, MAP3K13, AXL, PDGFRB, CCNQ, RPTOR, ERCC1, ZRSR2, AKT1, STK11, ROS1, MBD4, NCOR2, EXO1, SS18, COL6A3, PTPN11, NSD3, IKZF3, SPEN, TCF12, PMS2, DIS3, IGF1R, RTEL1, TNFRSF17, CDH1, CCNB3, KIF1B, EPCAM, DDX41, CITED2, PIK3C2B, CASP8, PTPRD, ERG, MAP3K14, ERCC3, MLH1, NCOR1, MLLT10, BBC3, HGF, IGF2, TCF3, PHF6, PLCG2, ARHGEF12, BTK, DNMT1, WT1, REL, SDHA, NOTCH1, TERT, GATA3, AGO2, H2AC16, GNB1, PMAIP1, ATRIP, NF2, ATIC, H3-3B, ERBB3, JARID2, EGLN1, RXRA, PRKD1, MED12, PIM1, IGF1, ZFHX3, MTOR, PBRM1, ZC3H7B, LYN, PREX2, DDX3X, RASA1, LRP1B, DKC1, IRAK1, BCL7A, CDK8, DICER1, KMT2A, FANCI, DUX4, FLT1, TEK, PTPRS, AR, RET, SLC25A11, EBF1, ERCC5, CASR, HDAC7, DUSP22, RUNX1, PRKN, RB1, EPAS1, SRSF2, POLE, EGFR, PIK3R1, ELL, MAP2K2, CARD11, RPS20, CDK6, RARA, CHD4, SMARCA4, ZNF703, TPM4, DNAJB1, DIS3L2, SETDB1, IRF4, SMAD2, ANKRD11, MTAP, CHEK2, SPRED1, SMAD3, ZNF217, MLH3, DNM2, MSH3, CLTC, ATR, ATM, TMEM127, ARHGAP26, ASXL1, RPS6KB2, BCORL1, BRCA2, TRAF2, IL10, ELP1, EWSR1, WRN, IDH1, BUB1B, NUTM2A, ETV1, CSF3R, TRAF3, RECQL4, TYK2, NF1, RAD51, ARID5B, STK40, CACNA1D, RANBP2, FGFR2, EZH1, PTCH2, PARP1, TAF1, KMT2C, BIRC3, PRKCB, SMAD4, BCOR, RHEB, MET, HDAC4, TOP1, FLT4
Column: pone.0356762.s005.xlsx-P10-Gene

Genes (285): FGF14, CAMTA1, MTAP, ALK, COP1, NUP214, CTNNA1, STAT3, SPRED1, MED12, PLCG1, ZC3H7B, ETV4, ARHGAP26, JARID2, LCK, RANBP2, PRKCD, CBL, ALOX12B, HSP90AA1, MAD2L2, MAP2K1, FAT3, POLH, TCF7L2, BRCA1, MDM4, KMT5A, ERCC1, RAC2, KIT, DUSP22, FANCC, HNF1A, CYLD, NUP93, EBF1, ASXL1, SPTA1, NCOA2, KLF4, LZTR1, CHEK2, PTP4A1, CREB3L1, SPEN, TET2, VPS45, RET, NFATC2, PDGFRB, CCNB3, ABCB1, MST1, IRF4, GSK3B, NUTM1, SS18, ATRX, USP8, ID3, RHBDF2, MAP2K4, RAC1, AFF4, HMGA1, EPAS1, MAPK1, RPS20, LRP1B, KMT2C, SF3B1, HDAC4, PIK3R2, PIK3CD, INPPL1, SESN3, RTEL1, GFI1, FRS2, PTPRD, VEGFA, TFEB, FLT1, PTCH2, RINT1, MSI2, SMARCE1, SOS2, POU6F2, PAX3, TCF12, EP300, NBN, TBL1XR1, SDHA, E2F3, XRCC3, RXRA, CARM1, EPCAM, ABL1, TEK, WRAP53, FGF6, GATA3, PTPRS, SRP72, IPMK, CREBBP, BCL2L11, RB1, MTOR, IKZF1, PDGFRA, PIK3C2G, AXIN2, GATA4, ERCC2, ANKRD11, FLCN, GRIN2A, PHF6, FANCE, U2AF2, DKC1, SMARCA4, MLLT3, DROSHA, USP9X, NT5C2, BCL3, CACNA1D, VTCN1, BCL6, CARD11, EXT2, TET1, RASA1, BCOR, EPHA2, DIS3L2, CHD2, BCR, MBD4, ZFHX3, FUBP1, ACVR1B, CUX1, ATRIP, MST1R, FANCB, MYD88, TSC2, SMO, MAP3K1, DDR2, AGO2, JAK3, DNMT1, NCOR1, JAZF1, ERG, DOT1L, NSD1, SETDB1, ZRSR2, SLX4, TNFAIP3, NOTCH2, BBC3, KMT2A, BRAF, STAG2, MECOM, SOX9, PRKAR1A, TFE3, IRF1, MEF2B, PLCG2, FGFR4, EXO1, NCOA3, ETV6, PTPRT, STK40, CDC73, ASXL2, EPHA3, MAP3K13, NSUN2, SETD2, KDM5C, NOTCH1, ARFRP1, MAML3, FLT4, COL1A1, MLLT10, ARHGEF12, BTK, STAT6, KDM6A, PIK3C3, PTCH1, NF2, VGLL2, CEBPA, UBR5, TRAF2, PAK1, FANCA, FGFR1, KMT2D, CNTRL, SOS1, CBFA2T3, AR, EWSR1, BCL9, PIK3C2B, MAFB, PPP6C, CTCF, MLH1, FUS, MAPKAP1, SDHC, BRCA2, CIITA, ERBB3, ATM, PPARG, DNMT3B, BLM, DDX3X, CD58, GNA11, TMPRSS2, SETBP1, NTRK1, SMYD3, JAK1, KIF1B, TP53, IRAK1, IRF8, CSF1R, HDAC7, FANCD2, NCOR2, TRAF7, CASR, FAT1, FBXW7, IGF1R, RECQL4, DNM2, POLE, SRC, ATR, AXIN1, BCL11B, BCL10, CHD4, SMC3, ETV1, ZNF217, PRKN, ELP1, RABL3, SMARCA2, TAF1, SSX1, BUB1, MET, RNASEL, FBXO11, LEF1, GPS2, ERCC3, RUNX1, TERT
Column: pone.0356762.s005.xlsx-P11-Gene

Genes (302): BIRC3, RPS6KA4, MSR1, ATP12A, MEN1, HDAC7, PPM1D, ATM, MN1, NTRK1, ACVR1, AGO2, POT1, RECQL4, DOT1L, SYK, PIK3C3, FGFR2, IGF1, CARD11, TSC2, MET, IRF8, NTRK3, BCL2L11, NFIX, SMAD2, PMAIP1, EIF4E, SMAD4, KDM5A, CD276, CARM1, HLA-A, KDM5C, KMT2C, SDHA, RARA, TYK2, KMT5A, HMGA1, FANCC, FGF3, NFKB2, WAS, FUS, MECOM, MED12, JAK1, HEY1, PLCG2, MSI1, ARHGAP26, FANCB, GNA13, JAZF1, DUSP22, RPS6KB2, MTAP, TRAF5, EGFR, BCL2L2, MSI2, CSMD3, BCORL1, XRCC3, MC1R, DDX3X, CLTC, INPP4B, ZFP36L1, SSX1, FOXO1, FLT4, USP6, IKBKE, CHEK2, PTPRT, NSUN2, SUFU, TCF12, PDGFRB, KMT2A, KMT2B, AKT1, STAT3, PHF6, SPEN, H2BC12, DEK, H2AC16, NUP214, CD274, ARAF, LZTR1, VEGFA, ABL2, GNB1, CDC73, SPOP, PRKDC, CDC42, RFWD3, DICER1, ABL1, RASA1, TBL1XR1, RAD21, AR, INSR, FGFR4, ARID5B, NUF2, STAG2, ATR, PDGFRA, PTP4A1, BTK, EFL1, SETD2, NTRK2, CAMTA1, MAML3, KIF1B, CCNQ, NCOR2, ERCC1, PTPRS, NSD3, SEC23B, TEK, RAD51B, CACNA1D, SESN2, ERCC4, DNMT3A, GNAS, CTCF, CBFA2T3, SMARCA4, PRKCB, PAK5, EZH1, CD70, CIITA, NUTM2A, FUBP1, TRIM28, INPPL1, BCL9, MAP2, ABRAXAS1, GPC3, SETDB1, ATRX, DNM2, CREBBP, PAK1, CUX1, ARID1B, TCF7L2, FHIT, EPAS1, CSF1R, POLD1, ID3, COL1A1, CSF3R, RASAL1, SLIT2, FH, IKZF3, H3C6, PTCH2, IKBKB, INPP4A, GATA2, PRKAR1A, ATRIP, ROS1, MTOR, CASP8, PTPN11, TRAF2, CALR, MDM2, FANCA, ANKRD11, ALK, FGFR3, MGA, DNMT1, TFG, MPL, PTCH1, REST, QKI, ABCB1, SLX4, MRE11, BUB1B, KRAS, PAX5, IDH1, MAGI2, PTPRD, PRKN, ERBB2, GALNT12, PIK3C2B, FAS, ERBB3, FGFR1, ASPSCR1, SRP72, UBR5, FAT1, MYOD1, BCL3, HDAC4, MAP2K2, MLLT10, MYD88, GATA3, FANCI, SMC3, COP1, BCOR, AXIN2, NPM1, RUNX1, NOTCH2, ELP1, SOX9, NSD1, TCF3, XPC, ATIC, ETV6, TSC1, TAF1, MYC, MEF2B, BCR, ARHGEF12, PRKCD, GRIN2A, GATA4, TET1, DKC1, ZRSR2, RHBDF2, ESR1, IGF1R, STK11, CNTRL, PRKCI, MAX, FOXP1, NT5C2, RAD52, RICTOR, ZC3H7B, TFE3, SMC1A, SOCS1, TLX3, MLLT3, TP53, ASXL2, STK40, ALOX12B, ERBB4, JARID2, IPMK, FANCL, CBL, ZFHX3, MYCL, EPHA7, IRAK1, ERCC2, ARHGAP35, RAD51, RTEL1, PDK1, ELL, CDH1, CCNE1, BRIP1, ETV1, MDM4, MNX1, PALB2, POLQ, GALNT14, CLTCL1, DIS3L2, TLX1, MST1, YAP1, CCNB3
Column: pone.0356762.s005.xlsx-P12-Gene

Genes (264): CD58, CREB3L1, PIM1, EPAS1, SMARCD1, ATRX, RTEL1, ERCC5, GABRA6, SMARCA2, KMT2C, ERCC2, CHD2, EGLN1, DUSP22, PPARG, MAP3K14, DNMT3A, RABL3, TP63, LCK, PTPRT, ALOX12B, DDB2, DICER1, TSC1, PTPRS, RAD51B, MAP3K1, NOTCH2, NUTM2A, MSR1, TOP1, TCF12, ZRSR2, SESN2, CTCF, KDM6A, ERBB4, MST1, ARHGEF12, ARID5B, JAGN1, H1-3, NOTCH1, PRKDC, MITF, MYB, KDM5C, PRKCD, RANBP2, MN1, SHOC2, RRAS, TP53, ATM, TAF1, U2AF2, USP9X, POLQ, TET2, FGFR3, GRIN2A, MLH3, BCL11B, RASA1, TFE3, XRCC2, ATP12A, PIK3C2B, CIC, KMT2A, JAK3, LZTR1, NF1, ID3, PAK2, TRAF7, TGFBR1, BIRC3, FAT3, FLCN, ROS1, PALB2, CTRC, FANCA, CUX1, DEK, PIK3C3, PRKN, ASPSCR1, FLT1, PHOX2B, CSMD3, EBF1, NUP98, MLH1, STAG2, BTK, BBC3, MYCL, GALNT12, STK40, CAMTA1, EGFR, SOS1, DIS3L2, DKC1, MRE11, FGFR2, PLCG2, UBR5, ABL1, CSF1R, LMO2, NF2, HDAC7, ABL2, IRAK1, ARAF, SMYD3, HABP2, NOTCH3, DNMT1, CREBBP, FOXO1, PAK1, RICTOR, ABCB1, CCND1, ERCC3, TBL1XR1, SOS2, CUL3, GATA3, INPP4A, SDHC, SRP54, LRP1B, NUP214, RECQL, ATR, PIK3CG, CSF1, IKBKB, IRF4, FBXO11, GNA13, IRS2, ARID1B, COL1A1, FAT1, USP6, RHBDF2, PIK3CD, IGF2, IKBKE, BCOR, FUS, SSX1, CNTRL, POLH, DOT1L, ARHGAP26, CIITA, MEF2B, TSHR, PHF6, SLIT2, ANKRD11, WT1, JAK2, DDX3X, RAF1, PLCG1, H3C8, INSR, MDM2, PIK3R2, FGF23, FH, POLE, FANCE, PREX2, PDE4D, HDAC4, REL, SS18, MST1R, PDGFRB, FANCD2, FLI1, IFNGR1, BCL7A, TCF3, KMT2B, AR, CITED2, FOXP1, KLF4, NTRK1, KIT, STAT3, IGF1R, AXIN2, CCNB3, EP300, RECQL4, RET, NCOR1, GATA4, PTP4A1, CASR, PAX5, PDGFRA, MC1R, EPHA7, NCOR2, SLX4, HIF1A, EXO1, BCL6, ALK, TEC, TSC2, BUB1B, GNAS, RXRA, CBL, NSUN2, CCN6, XPA, CBFB, FANCB, MAX, E2F3, RARA, TERF2IP, PDGFB, MLLT3, KIF1B, SPTA1, SDHA, MET, TERT, WAS, SETDB1, CHD4, IRF8, RPTOR, PTCH1, XPC, EXT2, COP1, CBFA2T3, TMPRSS2, UPF1, SPRED1, SEC23B, PRKAR1A, IKZF1, DROSHA, GNA11, PATZ1
Column: pone.0356762.s005.xlsx-P13-Gene

Genes (296): POLQ, RUNX1, CDK12, FHIT, ARID1B, TCF12, PDGFRA, GPS2, NOTCH2, MYCN, DNMT3A, TRAF7, NBN, CSF1, JAK1, ROS1, PPP6C, RAD54L, CSDE1, PGR, RANBP2, PIK3CD, MCL1, SMC3, TLX1, DDX3X, GEN1, FOXO4, LZTR1, PAK2, NOTCH3, SOCS1, CTRC, INSR, FANCD2, ASXL1, TRIM28, H2BC12, KDM6A, AXIN2, NFE2L2, CDH1, TAF1, ATP12A, FLT1, EGFR, DNM2, SMC1A, SYK, TYK2, CHD4, CAMTA1, IFNGR1, LEF1, DICER1, LMO2, TRAF3, XBP1, AR, CASR, PRKDC, WT1, ERBB4, CTNNA1, DKC1, BCOR, BCR, CEBPA, SETBP1, FLT4, BRCA2, NCOR2, MDM2, KMT2B, FLI1, MSI2, KDR, IKBKB, PTP4A1, AFF4, GNA11, INPPL1, MDM4, PIK3C3, NT5C2, ERBB3, JAK2, PTPRD, NUP214, PRKCD, MGA, SOS2, CARD11, USP9X, PRKCI, ERG, RPS6KB2, SETD2, BCL2L11, TSC1, SMYD3, HDAC7, EGLN1, ANKRD26, MST1R, MECOM, RPS20, SSX1, ARAF, ATM, WRN, BMPR1A, PDE4D, KMT2D, IRF4, DTX1, RHBDF2, ZRSR2, DEK, RXRA, NTRK2, NCOA1, FBXW7, CTNNB1, MAP3K13, ABRAXAS1, BAP1, NRAS, MLH3, ANKRD11, TMPRSS2, HGF, CLTC, TFE3, DUSP22, EZH2, NOTCH1, RNF43, KMT2C, HDAC1, EPAS1, TLX3, SDHA, PTCH1, NFIB, TET1, RASA1, RET, DDR2, STAT3, POLD1, PMS2, NF2, BRCA1, FAT3, PLCG2, CCND1, MST1, FBXO11, H3C7, PRKN, CLTCL1, CSMD3, MAML3, STK40, MLLT10, KMT2A, AKT1, ATRX, ZFHX3, EWSR1, PIK3C2B, MSH3, RINT1, LRP1B, NF1, DCUN1D1, KNSTRN, RECQL, SBDS, FANCE, ARHGAP26, MAPKAP1, LCK, DNAJB1, TNFAIP3, SRSF2, SESN3, TP63, TEK, MET, CIITA, GPC3, USP8, FGFR4, ALOX12B, SMARCA4, BUB1, IGF1, ERCC2, COL1A1, QKI, FGFR3, RAD51B, RHOA, GRIN2A, EPHA2, CHEK2, CD22, VHL, SRC, PTPN11, RAD21, MDH2, PARP1, APC, MNX1, TCF3, E2F3, CUL3, CASP8, SPRED1, IKBKE, BBC3, NSD3, JARID2, FH, XPO1, COP1, ARHGEF12, NSD1, BCL6, PRKD1, RABL3, ATR, HDAC4, ATRIP, DNMT3B, GCM2, USP6, ELL, PTPRS, PTPRT, KITLG, BTK, KIF1B, UBR5, RPTOR, IRF8, DNMT1, PAK1, CEP57, MAP2K4, IKZF1, GNAS, IGF2, ZNF217, CYP2C8, GABRA6, SLIT2, RECQL4, RAC1, TNFRSF17, IDH2, NKX3-1, KDM5C, SLX4, PMS1, IGF1R, H3C8, CACNA1D, TOP1, XPA, HLA-B, STAT6, CHD2, STAT4, STAG2, PIK3C2G, KDM5A, CDC73, NCSTN, NCOR1, MYC, VPS45, FGFR2, CCNE1, SRP54, EPHA7, GATA3, CBFA2T3, IRS2, GATA6, NUP93, EXT2, MITF
Column: pone.0356762.s005.xlsx-P14-Gene

Genes (266): CSDE1, FLCN, HNF1A, USP9X, FANCI, MAP3K1, ESR1, PIK3C2B, FGFR2, LMO2, RASA1, SETD2, ARHGAP26, TRAF2, CTCF, PIK3CD, MYD88, PMS2, REL, FANCE, NCOR1, SMARCA4, RPS6KA3, MAPKAP1, RTEL1, SMARCA2, PPP6C, DNMT1, FUS, TMPRSS2, RAD52, RPS6KB2, IGF2, MAPK3, NOTCH3, COL6A3, CSF1R, GPC3, EPAS1, ATP12A, WAS, ZRSR2, TFE3, GRIN2A, EXT2, PRKDC, KMT2B, AKT2, FLT4, MYOD1, EED, ATP4A, MSR1, MEN1, DIS3L2, ATM, UBR5, MTOR, GNA13, FH, DUSP22, ALOX12B, VTCN1, TCF12, PMS1, PDE4D, MUTYH, PHF6, PREX2, DLST, RECQL4, VEGFA, FOXA1, ANKRD11, ARAF, IGF1, ITK, NTRK1, XPC, TP53, LEF1, MAML3, CUX1, FBXO11, SET, BRD4, PTPRT, ETNK1, BRCA2, KMT2C, PAX5, NCOA2, HMGA1, TOP2A, PLCG1, ARHGAP35, CDKN1C, RAD51B, ATR, DOT1L, FAT1, BCL6, DTX1, CD58, CIC, CDK8, TAL1, BCL3, NUP98, NOTCH1, ERBB4, PTPRD, PTP4A1, IGF1R, COP1, WRN, IRAK1, DICER1, NCOR2, ELL, BCOR, CAMTA1, MN1, NUP93, ERBB3, AKT1, CHD4, ATRIP, SMYD3, TRIM28, CUL3, RUNX1T1, RANBP2, CARD11, BUB1B, TP63, CNTRL, MLH3, ZFHX3, PLCG2, MST1R, LZTR1, IKBKE, ALK, MECOM, SDHA, NFIB, KMT2A, CCND3, TRAF5, SETBP1, TSC2, ETV6, CD70, CYP2C8, STAT5A, AIP, NUP214, RUNX1, CD276, FGFR3, CBL, SMC1A, FLT1, PRDM1, BCL2L11, LRP1B, PDGFB, FBXW7, PIK3C3, NOTCH2, TSC1, MET, CACNA1D, DROSHA, NTRK2, EXT1, PTCH2, FANCD2, PRKN, ARID5B, TET1, RET, NUTM2A, SDHC, CIITA, DNM2, POLD1, MST1, PIK3CB, AXIN2, RXRA, POLQ, PIM1, PAK5, MAX, GATA3, MDM4, HAVCR2, TCF3, SSX1, STAT6, KIF1B, RAC2, MSH3, TEK, PTPRS, KDM5C, DKC1, RECQL, SESN2, IRS1, IL7R, RICTOR, CHD2, KDM6A, CITED2, RABL3, MALT1, FOXP1, IRF4, PDGFRB, NSD3, APC, BTK, CDH1, PDK1, AGO2, PRF1, NFKBIA, ROS1, HDAC4, SGK1, USP8, CDK6, ABCB1, HDAC1, STAT3, FYN, MAP3K14, CHEK2, MED12, EGFR, BTG2, CLTC, MLLT3, SPTA1, JARID2, KAT6A, CREB3L1, SESN3, BLM, CARM1, SPEN, CSMD3, CDKN2A, NFIX, SLIT2, CD74, TCF7L2, AR, INSR, ARID1B, ASXL2, AXL, HIF1A
Column: pone.0356762.s005.xlsx-P15-Gene

Genes (292): GATA3, GCM2, SLIT2, LATS2, AFF4, NOTCH3, TYR, ATRX, NSD3, NUP214, PAX5, FANCB, JAGN1, ALOX12B, TAF1, CDKN2A, H2AC11, RAD51B, TFEB, JAK1, RAD51D, TEC, PIK3C3, PPP6C, SPRED1, MET, ERCC3, AKT2, XPC, YES1, LRP1B, NUTM1, JAK2, IKBKE, BBC3, CDC73, PHOX2B, USP9X, HMGA2, KAT6A, RAD50, GEN1, PAK1, ELP1, PRKDC, SMARCA4, TCF12, INPP4B, TCF7L2, ERBB2, BCOR, PLCG1, CSF1R, CARD11, NCOR1, ABL2, MCL1, MDH2, PRSS8, SMAD2, HEY1, WAS, SLX4, PDK1, RET, PPARG, USP6, RB1, MUTYH, UBR5, AKT1, MST1, ROS1, AGO2, SOS1, DUX4, FLT3, FANCL, ZFP36L1, PSMB6, BCL3, ARAF, CYSLTR2, CCND1, INPPL1, TET2, FBXO11, TPM4, MSH3, PRDM14, NCOR2, SMYD3, KMT2A, ACVR1B, MALT1, RECQL, RHEB, LATS1, CDK6, ERRFI1, COL1A1, PIK3CA, MYOD1, XPA, BRCA2, ARID2, ZFHX3, NUTM2A, WRN, ACVRL1, DUSP22, CDKN1C, CREB3L1, CTNNA1, ZC3H7B, VEGFA, ERCC6, CACNA1D, ARHGAP26, CASR, RECQL4, FH, MEN1, DNMT1, FLT4, TEK, MPL, ARID1B, GALNT14, TP53, SETBP1, DDX3X, FLT1, DKC1, POU6F2, FUS, HABP2, PIK3C2G, TRIP13, SMAD4, GPR161, FAT3, RFWD3, PLCG2, SPTA1, IGF1R, SYK, COP1, CASP8, STAT6, MED12, EPHA7, KDR, NFIX, PIK3C2B, XBP1, FGFR1, PDGFB, RPS6KB2, TFE3, DNM2, FANCM, NUP98, RNF43, GATA2, PHF6, UPF1, PAK3, GALNT12, BUB1, DICER1, PTCH1, HAVCR2, PIK3CG, NFATC2, TYK2, MLLT3, RASA1, KMT2C, JAK3, PTPRT, CIITA, CAMTA1, POLD1, H2AC17, RANBP2, KIT, CDK8, IGF2, NF2, PIK3R2, EWSR1, DIS3L2, ATM, NOTCH1, RBM15, PRKAR1A, PDGFRB, MTOR, ARHGEF12, GATA6, ATP12A, ASXL2, ZNF217, CHD4, POLE, RAC1, PTPRS, RABL3, RAD51C, BARD1, TSC2, IDH1, RUNX1, SUFU, EIF4A2, ZRSR2, KDM5C, EGFR, FAT1, ABL1, PREX2, DOT1L, KDM6A, RAD21, PAX7, GNAS, CBL, PTPRD, PRKCD, INSR, AR, ARFRP1, NBN, CBFA2T3, CTCF, FGFR2, FANCD2, GRIN2A, DDB2, CSF1, KIF1B, CUX1, BTK, PTP4A1, MLH3, CEP57, RPTOR, RHBDF2, BCR, ABCB1, GSK3B, POLQ, SAMD9L, MRE11, MTAP, ATIC, PDE4D, NFKB2, ETV4, ERCC1, CHD2, NUF2, IRAK1, ELL, TRAF7, RTEL1, SMARCA2, NUP93, EP300, RICTOR, E2F3, EPAS1, MST1R, BCL7A, EZH1, NSD2, MAGI2, PATZ1, ESR1, FANCA, PDGFRA, CSMD3, MAPKAP1, ALK, KDM5A, STAG2, STAT3, MSH6, COL6A3, CLTC, ERBB3
Column: pone.0356762.s005.xlsx-P16-Gene

Paper: PMC13502651 (part 2 of 3)
